Gene lists read by software from the paper's tables and supplementary files (Rummagene). Names were converted to human gene symbols, whatever the organism studied; row order is not kept.

Genes (9): BCL2A1, PCSK9, DGAT1, ABCG5, SCARB1, FAS, SREBF2, GAPDH, DGAT2
Column: fmolb-08-783807.nxml--Primer
Caption: and 68°C for 60 s. The primers used in this study were listed in **Table 1**  The primers used for the polymerase chain reaction (PCR) reactionGAPDHReversePPARγPCSK9SRB1PPARαLXRαSREBP-2SREBP-1cACC-1SCD-1DGAT1DGAT2FASABCG5

Paper: PMC8710727
